Paper: PMC10726900
Gene lists read by software from the paper's tables and supplementary files (Rummagene). Names were converted to human gene symbols, whatever the organism studied; row order is not kept.

Column: ACEL-22-e13963-s008.xlsx-Sheet1-Unnamed_1
Caption: Results showed mostly moderate or low correlations between FOXO3 and its targeted genes (Table **S12**)  Table S12. Results of Pearson correlations analysis with gene expression values from this study between FOXO3 gene and its FOXO3 targeted genes those are described in Bloedjes et al., 2023 and 2020 (MM1.S FOXO3 knockout clones and XG‐3 FOXO3 knockout clones) also found significant in differential gene expression analysis with p < 0.05  Click here for additional data file
Genes (177): ATG2A, RANBP1, CDC42EP3, KDM2A, RRM2, GLG1, ZNF16, PIKFYVE, EXOSC2, CMTM4, CHST7, XRCC1, MRPL10, ING5, SNIP1, ZNF275, NUDC, DCTN2, MCM7, WDTC1, WHAMM, HNRNPA0, LSM11, PGD, RPL18, HACD3, MTHFD1, PI15, UBQLN4, DGKE, AEN, MPHOSPH6, SPR, MCM3, EIF1AD, PKNOX1, EIF3B, COPA, SAE1, GEMIN4, C1orf198, RPLP1, AHCY, PHF2, CABLES2, PXN, EPS8, ARSG, FYRD1, SAP130, HMGXB4, GPRC5D, RAPGEF1, CREBBP, FHOD1, LURAP1L, ATG9A, BYSL, FAH, TMPO, WIPI2, ERMP1, EIF3F, TXNDC11, C1orf216, RRP1B, WBP11, ZHX2, BCL6, MLF2, UBE4B, PRMT1, SUV39H1, ARNT2, RERE, ANP32B, CCNI, PHF1, RFWD3, CHERP, TTK, FGGY, STK38, MKNK2, CTDSP2, PPRC1, POFUT1, TMEM201, EIF2B1, SIK3, HSP90AA1, ZNF367, NACA, NXT1, MAP2K1, PATZ1, CENPM, UBE2T, INPP5K, DCPS, RAP2A, KATNBL1, ST8SIA4, EAF2, RFC2, TMEM185B, MAML3, C4orf33, METTL16, E2F8, KBTBD3, PER2, GPR155, MCM2, UBE2Q1, FKBP5, COPS6, CBX7, AKR7A2, ARHGAP11B, FOXRED2, NOB1, STK32C, ATG13, NCAPG2, EIF1, TAF4, CTCF, DIP2C, HPRT1, NFATC1, SLC35E1, PLP2, ZNF232, DOCK10, HEBP1, REXO2, TALDO1, MAP2K7, ARHGEF9, RPA1, XKR6, RASA1, TPRG1L, PRMT5, ZNF143, IER5, IMPDH2, USP42, SRF, CSRNP1, RND1, ULK1, SLC5A3, PABPC4, UBIAD1, PNP, SNRPA, FANCE, BRD3, NARF, POP1, CELSR3, MLXIP, CDCA7, IP6K1, PON2, EIF4EBP1, NOLC1, USP22, INIP, PAICS, NETO2, ZFYVE21, RAB5B, LAT, CERS2

Column: ACEL-22-e13963-s009.xlsx-Sheet1-Unnamed_2; ACEL-22-e13963-s009.xlsx-Sheet1-Unnamed_3
Caption: Table S7 or by differential transcript utilization (250 splicing variants from 235 genes; Table **S8**)  Table S8. Beta, slope, p‐value for 250 significant differentially change splicing variants supported by Kallisto and RSEM approaches through differential transcript usage analysis between CR and AL in the LMM (linear over time) at p < 0.01  Click here for additional data file
Genes (235): ZNF3, TRAF3IP2, SRP14, EIF4E, ZBTB38, ABTB3, SLC7A6, SLAMF6, MCFD2, INTS4, MEF2C, ITPR1, PRPF40B, TUBA4A, SMARCE1, TMEM62, RASSF8, CAMKK1, PDE4A, SLC9A9, NSUN5, TNIP1, HDAC9, SRGAP2, SARNP, FARSA, WNK1, G3BP2, ANKH, ERC1, UXT, C9orf78, B3GALT5, CAPN12, SERINC2, GPI, LDLRAD4, KDM2A, SLC6A6, TRMT1L, AIMP1, PUDP, ORC3, SOX6, SYT7, ATP2C1, MDM4, SULF2, DENND5A, POLR2I, SEC24C, FUZ, VTA1, PSMB5, PPP2R3C, NACA, XPNPEP3, PCCB, LDHA, KCTD2, SPRY4, A2M, MYH10, EXO5, MED12, CARS2, NR2C1, SAMD4A, NPHP1, NSF, FTO, THY1, NDUFA3, CCDC34, SNX9, SRSF11, RAP1GAP2, AGFG1, AFG1L, TFDP2, NUDT22, IP6K2, NSFL1C, ARMCX5, SLC25A25, COQ7, TFAM, NRP1, INTS11, SLC52A3, HOMER3, PALMD, PACS1, WDR54, LILRB3, MYZAP, MLIP, GAPDH, YAP1, LGI1, TCF12, SLC66A1, IFI16, CRPPA, RUNX1, PSME3, RXRG, SMARCA2, ANXA4, PTPRD, PCYOX1L, FARP2, NLRX1, PRPF8, PDK2, RNPS1, UGGT2, SLC16A3, DHODH, SPEG, DCAF11, BCL3, ARID1B, DPEP2, STIM1, SCAF4, BCS1L, GNS, ZRANB2, L3MBTL2, OXSR1, UBE3B, ARNT, NUP98, EPB41, JADE1, CENPK, PLCB1, ARHGEF15, USP37, PLD2, FAM76A, BAG6, GARS1, RNF2, DOK4, CKAP5, HPS1, GATM, CHKB, PDS5B, SETD6, NIPAL1, PLEKHF2, ACTN1, MICAL1, HMCES, GTF3C4, SUOX, PRRC2A, PEX13, IGF2, TBCE, SKIL, PILRB, DIP2B, ICA1L, PFKM, TANC2, MICU2, ZFPL1, PALM, VPS13D, RFXANK, FIBP, SMTN, KAT5, UBE2E3, SLIT3, ENTREP1, MED26, PXK, FAM185A, PANK2, B9D1, TINF2, NR1H2, ZNG1A, XRCC6, CRAMP1, APEH, RBFOX1, HSF1, ZDHHC6, NENF, MAPK10, ABHD12, KDM5B, GABARAP, PFKP, AIG1, ROGDI, PPP1R12C, FYB1, PMEPA1, CTNND1, TTLL3, NSRP1, MCM3, RFNG, MED6, ATP8B4, LAMB1, THOC1, GOLGB1, ZNF232, NOTCH3, MAEA, RNF213, TNIK, FGGY, SPAG9, REXO5, SIL1, SZT2, DYNC1H1, ACSL4, MYG1, YEATS2, PPFIA3, ERVK3-1, NCOR1, COPS7A, MMP23B, RANBP1

Column: ACEL-22-e13963-s006.xlsx-Sheet1-Unnamed_1
Caption: whose expression changed differentially over time at the threshold of p < 0.01 (Table **S2**)  Table S2. Beta, slope, p‐value for all supported differentially expressed significant genes identified through differential gene expression analysis between CR and AL in the LMM (linear over time) at p < 0.01  Click here for additional data file
Genes (198): SNAP29, PPRC1, GORASP2, SYN1, NUDC, SPATA2, GNE, SMARCC2, ULBP2, ZNF121, BYSL, LOXL4, PER1, ZXDB, CHAMP1, DIP2C, SEC16A, MIDN, SMYD5, PJVK, UTP4, NXF3, GCN1, BRPF3, DLGAP4, SKP2, LOC102724652, SLC9C1, ZNF2, SPTB, NEBL, KLF9, C1orf198, SNRNP200, PER2, STAG3, FNTB, SMARCB1, GUCY1B1, YTHDF1, NACA, PPIP5K1, PCIF1, TPRG1L, ATXN1L, SEMA3C, SRP68, CERS3, PSAP, GID8, VWCE, RPLP1, CHERP, TAF4, OR51E1, GGA3, MYPOP, PRKACA, TIMM22, EVA1C, LRRC63, ZNF140, ZNF274, USP2, SLC35A4, UBOX5, TJP3, STAMBPL1, SLC48A1, SAP130, NAT1, PATL1, WBP2, AAR2, TET1, ZNF550, BICRAL, USP36, MEF2D, PIAS3, STK32C, NXF2, POM121, EDC3, NKAIN1, YDJC, C1orf216, NR0B2, AMER1, GUCY1A1, ATG13, GSE1, LIX1L, TM9SF4, PCDH17, ELK1, EFTUD2, PLD6, PKNOX1, KHDRBS1, USP22, SCMH1, ZNF264, LRFN3, TERF2, FBL, DUSP8, RAB5B, KLHL26, TMEM86A, POLR2A, MECP2, BRI3, VAMP2, RNF185, SUV39H1, PRPF6, PCBP1, XPNPEP3, EIF4ENIF1, CCDC88A, ASIC4, RRP1B, LRRC42, RAB3C, FHOD1, ZC3H10, PRPF8, GPR155, CHST3, ARHGEF39, CNTFR, NOLC1, SF3A1, NCOA5, SEMA4D, PHF13, NHLRC3, GPX3, RBM15B, ELAVL1, GTPBP1, UBIAD1, GPR107, UBE2Z, SF3B4, HSP90AA1, HCFC1, ZNF134, AEN, PDP2, TBC1D14, MAMLD1, ZNF275, IGFBP5, SHPK, NBEAL1, LATS2, REXO2, IL1R1, YY1AP1, UBQLN2, LSM11, SP2, MCM7, TAF3, USP11, SSRP1, FOXJ2, EMD, C19orf18, ZNF384, POU5F2, AP2B1, KCNJ8, SEC24C, POLDIP3, NAPA, ZSCAN22, MIS18BP1, EOLA2, WBP11, HECTD3, COG1, ZMYM3, BCL6, KLF15, RERE, ZNF385C, ZBTB9, TINF2, AVPI1, POLR3D, LURAP1L, ZNF418, EIF1, ZNF70, RBBP6

Column: ACEL-22-e13963-s003.xlsx-Sheet1-Unnamed_2; ACEL-22-e13963-s003.xlsx-Sheet1-Unnamed_3
Caption: 78 genes identified in both differential transcript expression and differential transcript utilization analyses (Table **S11**)  Table S11. Beta, slope, p‐value for 80 significant differentially change splicing variant that were supported by both Kallisto and RSEM approaches both in differential transcript expression and differential transcript usage analysis between CR and AL in the LMM (linear over time) at p < 0.01  Click here for additional data file
Genes (78): DIP2B, RANBP1, KCTD2, NSFL1C, PLEKHF2, MLIP, ZNF232, INTS11, VTA1, LILRB3, SLAMF6, ATP2C1, IGF2, SPAG9, PSMB5, XRCC6, MMP23B, HSF1, PTPRD, TBCE, POLR2I, ZNF3, THOC1, PMEPA1, PXK, TRAF3IP2, MEF2C, DPEP2, LAMB1, RBFOX1, ANXA4, FYB1, FAM76A, NSUN5, G3BP2, RFNG, ACSL4, CRPPA, ZBTB38, ZDHHC6, REXO5, NIPAL1, UGGT2, MYH10, SERINC2, C9orf78, ROGDI, EPB41, PCCB, NR2C1, NDUFA3, TMEM62, MYZAP, TCF12, CENPK, SRSF11, TINF2, PPP2R3C, DENND5A, ABHD12, SYT7, EIF4E, TTLL3, NCOR1, ZFPL1, SRGAP2, DCAF11, HPS1, SLC7A6, NACA, WDR54, ARMCX5, CCDC34, HMCES, IP6K2, MCFD2, L3MBTL2, EXO5

Column: ACEL-22-e13963-s014.xlsx-Sheet1-Unnamed_1
Caption: Of these, 171 were overexpressed and 28 underexpressed in CR compared to AL (Table **S3**)  Table S3. Beta, slope, p‐value for supported differentially expressed significant genes identified through differential gene expression analysis between CR and AL in the LMM at p < 0.01 discussed in Table 2  Click here for additional data file
Genes (46): TERF2, PATL1, PER2, TBC1D14, KHDRBS1, NACA, CERS3, PER1, EFTUD2, LURAP1L, ATG13, PLD6, PKNOX1, PDP2, TAF4, SUV39H1, KLF15, PPRC1, TINF2, AAR2, KLF9, MEF2D, NR0B2, GPX3, PRKACA, ZC3H10, RNF185, IL1R1, USP2, CHERP, SKP2, SF3B4, EIF1, PIAS3, SNRNP200, PCBP1, PRPF8, HSP90AA1, MCM7, SSRP1, SF3A1, GCN1, WBP11, ELAVL1, BCL6, PRPF6

Column: ACEL-22-e13963-s012.xlsx-Sheet1-Unnamed_1
Caption: and leading genes in the enriched functional pathways (Table 2) deserve particular mention (Table **S5**)  Table S5. Beta, slope, p‐value for supported differentially expressed significant genes through differential gene expression analysis between CR and AL in the LMM at 0.01 < p < 0.05 as discussed in the manuscript  Click here for additional data file
Genes (6): HSPA5, FOXO3B, SIK3, CRY2, FOXO3, IRS2

Column: ACEL-22-e13963-s001.xlsx-Sheet1-Unnamed_2; ACEL-22-e13963-s001.xlsx-Sheet1-Unnamed_3
Caption: and RSEM either by differential transcript expression (179 splicing variants from 174 genes; Table **S7**)  Table S7. Beta, slope, p‐value for 179 significant differentially change splicing variants supported by Kallisto and RSEM approaches through differential transcript expression analysis between CR and AL in the LMM (linear over time) at p < 0.01  Click here for additional data file
Genes (173): PET100, ATXN1, UNC119, BAZ2B, ZNF232, EXO5, ABHD12, KCTD2, NR2C1, ATAD2, PLGRKT, ASNS, ZNF3, PTPRD, DIP2B, UGGT2, ROGDI, PATZ1, ATP2C1, ABI3BP, DCAF11, TRAF3IP2, SGIP1, ZBTB38, FAM76A, ANK2, PMEPA1, STING1, TMEM144, MAMLD1, POLR2I, ATP13A2, ZFPL1, MCF2L, NPHP1, TINF2, PSMB5, RFNG, MYH10, HIVEP3, CCDC88A, C12orf75, ACSL4, MLIP, SERINC2, CIZ1, SLC1A4, POLG2, TBCE, TSGA10, NCOR1, PLEKHF2, ZDHHC6, SRSF11, CCNG1, ANKRD6, MYO1C, MAP3K20, WDR62, THOC1, MEF2C, MARK1, NSUN5, SDHAF3, LCA5L, SLAMF6, ARMCX5, SEC31A, RND1, CCDC142, KCNJ8, ACAD11, WDR54, GNG2, RHOBTB2, COPS9, TTLL3, C9orf78, IGF2, MLH1, MAP4K1, NELFCD, ATF7IP, RBFOX1, EXTL2, PCCB, INTS11, SAMD4A, HSF1, SP4, CCDC34, CENPK, CAMTA1, NACA, EIF4E, RAVER1, GFRA2, FYB1, IP6K2, GRINA, NREP, MIS18BP1, PCSK6, L3MBTL2, SYT7, NDUFA3, COLGALT2, NSFL1C, NIPAL1, RANBP1, PNPLA8, DRC2, TMEM62, HMCES, PNP, RELCH, IL20RA, ARAP1, RASGRP3, SERPINA3, IL17RE, WASHC3, LAMB1, BDH2, ADAT3, NECAP2, UBE2T, PER1, PXK, CLMB, CRPPA, THOP1, MYZAP, DPEP2, REXO5, VTA1, SRGAP2, COX7A2, DENND5A, ANXA4, PPP2R3C, MMP23B, MCFD2, SNAPC5, SLITRK6, HPS1, NAPA, ACAD10, TCF12, ZFR, SLC38A9, MIDN, XRCC6, COX17, SNX31, AEN, TMED5, LILRB3, TMEM14C, OGG1, PHTF2, EPB41, LARP7, SLC7A6, G3BP2, SPAG9, DAZAP1, FAM185A, TMEM231, TM7SF3, WDR81, PRPF38A, RPL18
